Paper: PMC10929187
Source: Rummagene, which extracts columns of genes from supplementary tables. Genes are given as human symbols even where the study used another organism, and not in the table's order.

Column: ijbsv20p1547s2.xlsx-Tg_induced_UPregulated-Symbol
Genes (569): AARS1, ABCB6, ABCC9, ABLIM3, ACSL5, ACSS1, ADGRB1, AEN, AFF3, AHRR, AKAP17A, AKNA, AKTIP, ALDH1L2, ALG12, ALG2, ALG5, ALOX5AP, AMPD3, ANK2, ANXA1, APOL3, APOL6, AREG, ARFGEF3, ARG2, ARHGAP40, ARHGEF2, ARRDC4, ARSG, ASAH2B, ASNS, ASS1, ATP2B1, ATP6V0A2, BBC3, BBOF1, BCAT1, BCDIN3D, BEND7, BEST1, BEX2, BEX4, BEX5, BLOC1S3, BLTP3A, BLVRB, BNC1, BTC, BTG1, C10orf143, C17orf100, C2CD2L, C3AR1, C5AR1, C6orf132, CACNB1, CADPS2, CALR, CAMTA2, CANX, CARS1, CATSPERQ, CBX4, CCDC122, CCDC163, CCDC171, CCDC90B, CCDC91, CCNB1IP1, CCND2, CCPG1, CCR10, CD22, CD274, CD55, CDC42EP3, CDCP1, CDH4, CDK20, CDKN1A, CEACAM19, CEBPB, CEBPG, CFAP263, CFAP36, CFB, CGRRF1, CHAC1, CHMP4C, CIMAP1B, CISD2, CLCN3, CLDN1, CLDN11, CLDN16, CLGN, CLIP4, CMKLR2, CNKSR1, COPZ2, COXFA4L2, CREB3, CREBRF, CRELD1, CRELD2, CRYBG2, CSF3, CTH, CTSD, CX3CL1, CXCL2, CXCL3, CXCL8, CYB561, CYP2R1, CYP4V2, DAGLB, DDIT3, DDIT4, DDOST, DDR2, DDRGK1, DDX49, DERL1, DERL2, DERL3, DHX58, DISP1, DMGDH, DMKN, DNAJB11, DNAJB9, DNAJC1, DNAJC10, DNAJC12, DNAJC3, DNAJC6, DNAL1, DNHD1, DORIP1, DPAGT1, DTD1, DYRK4, EAF2, EDEM1, EDEM2, EEF2KMT, EFCAB6, EIF1, EIF2AK3, EIF4EBP1, EIF5, EOLA2, EPB41L4B, ERAP1, EREG, ERICH2, ERN1, ERO1B, ERP44, EXOSC1, EXOSC5, EXOSC6, FADS3, FAM241A, FBXL6, FBXO25, FBXO42, FGF2, FICD, FKBP2, FLRT1, FLRT2, FTH1, FTL, FUT1, FYN, FYRD1, G0S2, GADD45A, GALK2, GCC1, GCH1, GCLM, GCNA, GDF15, GEM, GFOD1, GFPT1, GHITM, GLRX, GLRX2, GMPPA, GMPPB, GOLGA5, GOLT1A, GPAT3, GPR108, GPR35, GPRASP1, GPT2, GRB10, GTPBP2, GYPC, H2AC6, H3C6, HAX1, HDDC3, HERPUD1, HID1, HKDC1, HM13, HMOX1, HOXB9, HOXD8, HSD17B7, HSP90B1, HSPA13, HSPA5, HSPA9, HSPBAP1, HYOU1, IARS1, IBTK, ICA1, ID2, IDH1, IDUA, IFI16, IFRD1, IL15RA, IL1A, IL20RB, IL21R, IL23A, IL31RA, IL36R, IL6, INHBE, IRF1, ITPKA, JAK2, JHY, JMY, KCNG1, KCNIP4, KCNMA1, KIF26B, KITLG, KIZ, KLF4, KLHDC7B, KLHL35, KRT10, LAMP3, LARP6, LCA5L, LCN2, LDAF1, LMAN1, LMO4, LONRF2, LONRF3, LOX, LPXN, LRRC37A3, LRRC49, LSMEM1, LTAP1, LTB4R, LURAP1L, LZTFL1, MAFF, MAGT1, MANF, MAP1LC3B, MAP3K7CL, MCEE, MED10, MEI1, MFAP3L, MFSD2A, MIA2, MID1IP1, MID2, MILR1, MKX, MOCOS, MON1A, MORN4, MPC1, MPP7, MPV17L2, MSC, MSMO1, MSR1, MST1, MSTO1, MTDH, MTHFD2, MTHFR, MXD1, MYCL, MYDGF, NAMPT, NANS, NDUFAF2, NECAB2, NEK8, NEURL2, NFE2L1, NFIL3, NFXL1, NGF, NIBAN1, NKAP, NMI, NMRK1, NR3C2, NRCAM, NRP2, NSMAF, NTNG1, NUCB2, NUPR1, OCLN, OLAH, OS9, OSCAR, OSGIN1, OSTC, P2RX4, P4HB, PABPC1L, PANX2, PAPPA2, PAQR5, PCDH1, PCK2, PDE2A, PDIA3, PDIA4, PDIA6, PEMT, PFDN2, PGPEP1, PHGDH, PHLDA3, PIGA, PIM2, PINLYP, PLAAT4, PLD6, PLEKHA6, PLEKHF1, PLK3, PLPP5, PMAIP1, PNPLA7, PNPLA8, POLR3C, PPIB, PPIL6, PPP1R15A, PREB, PRKCE, PROB1, PRPH, PRSS16, PSAT1, PSMB10, PSPH, PTGES2, PTP4A1, PTPDC1, PTPRH, PTRH1, PVR, PYCR1, PYROXD1, QPCTL, RAB39B, RAB3IL1, RABAC1, RBCK1, RBM20, RCAN1, REPS2, RETSAT, RGS16, RGS20, RHBDD1, RNF185, RNF187, RNF41, RPGR, RPL22L1, RPN1, RPP40, RPS27, RRP12, RUSF1, RXYLT1, SAMD9L, SAT1, SCG5, SDCBP2, SDF2L1, SDR42E1, SDSL, SEC11C, SEC23B, SEC24D, SEC61A1, SEC63, SEL1L, SEL1L3, SELENOK, SELENOS, SEPHS2, SERP1, SERPINB8, SESN2, SGPP2, SGTB, SH3TC1, SHISA9, SHMT2, SIL1, SLC10A5, SLC10A7, SLC16A12, SLC16A6, SLC18B1, SLC1A4, SLC1A5, SLC22A15, SLC22A31, SLC29A3, SLC30A7, SLC31A1, SLC33A1, SLC35B1, SLC35D4, SLC35F6, SLC38A5, SLC39A14, SLC3A2, SLC43A1, SLC48A1, SLC52A2, SLC6A15, SLC6A9, SLC7A1, SLC7A11, SLC7A2, SLC7A5, SLC9A1, SLFN5, SMPDL3B, SNTB1, SNX24, SOCS2, SPATA17, SPMIP4, SPSB2, SPX, SQSTM1, SRA1, SRM, SRP19, SRPRB, SRSF8, SSR1, SSR3, SSR4, ST6GALNAC4, STAC, STC2, STEAP1, SUSD6, SYBU, SYNE1, SYTL1, SYTL3, SYVN1, TATDN1, TBX15, TBX19, TCEA1, TCEANC, TCP11L2, THAP10, THBD, TIMM44, TIMM9, TLCD2, TLR3, TM6SF1, TMED2, TMEM150A, TMEM158, TMEM171, TMEM182, TMEM184A, TMEM198, TMEM205, TMEM208, TMEM39A, TMEM41B, TMEM45A, TMEM50B, TMEM79, TMIE, TNFRSF10B, TNFRSF9, TOM1, TRAM1, TRANK1, TRIB3, TRIM16, TRIM25, TRIML2, TRPV3, TSPYL2, TTC39B, TTLL11, TUBE1, TVP23B, TVP23C, TXNDC12, TXNIP, TXNRD1, TYMP, UBE2J1, UCHL1, UFM1, UGDH, ULBP1, UNC5B, UPP1, USP36, VEGFA, VNN1, VNN2, WARS1, WDR25, WDR41, WDR45, WDR5B, WFS1, WIPI1, XBP1, XK, XPOT, YARS1, YDJC, YRDC, ZCCHC7, ZCWPW1, ZFAND1, ZFAND2A, ZFP69B, ZMAT3, ZNF165, ZNF213, ZNF319, ZNF804A

Column: ijbsv20p1547s2.xlsx-Tg_induced_DOWNregulated-Symbol
Genes (843): AASS, ABCA1, ABI3, ABI3BP, ACACB, ACP5, ACTBL2, ACYP1, ADAM19, ADAM22, ADAMTS12, ADAMTS15, ADAMTS7, ADAMTSL4, ADGRG1, ADGRG2, ADGRG6, ADORA1, AEBP1, AGT, AICDA, AIF1L, AKAP12, AKAP5, ALAD, ALDH7A1, ALPK2, AMOT, ANKRD33B, ANKRD34B, ANLN, ANTXR1, AOPEP, AP1M2, APAF1, APOBEC3B, AQP1, ARHGAP11A, ARHGAP31, ARHGAP33, ARHGDIB, ARHGEF26, ARHGEF39, ARHGEF40, ARL4C, ARLN, ARMH4, ARRB1, ARSJ, ASB2, ASB9, ASF1B, ASIC1, ASPM, ASRGL1, ATAD2, ATAD5, ATP8B3, AURKA, AURKB, AXIN2, B3GNT8, B4GALNT3, B4GALNT4, BAHCC1, BAIAP3, BANK1, BARD1, BCAM, BCL11A, BCO2, BCORL1, BICC1, BIRC3, BIRC5, BIRC7, BLM, BMF, BMP4, BMP5, BNC2, BRIP1, BUB1, BUB1B, C15orf62, C1QL1, C1QL4, C1QTNF6, C21orf58, C2CD4C, C2orf72, C8orf58, CA2, CA9, CACHD1, CACNA2D3, CADM1, CALHM5, CAMK4, CARD10, CASP6, CAV1, CAVIN2, CBLN2, CBX2, CCDC28B, CCDC34, CCDC74A, CCDC74B, CCDC77, CCN2, CCNA2, CCNB1, CCNB2, CCNF, CCSAP, CD24, CD59, CD82, CD83, CDCA2, CDCA3, CDCA5, CDCA8, CDH11, CDH16, CDH24, CDH6, CDHR1, CDHR3, CDK1, CDK14, CDKN2C, CDKN2D, CDT1, CELSR2, CEMIP2, CENPE, CENPF, CENPI, CENPW, CEP152, CEP55, CFAP221, CFH, CFI, CGN, CGNL1, CHAF1A, CHRDL1, CHRM4, CIB2, CILP, CIP2A, CIT, CKAP2, CKAP2L, CKB, CKS2, CLDN2, CLEC11A, CLMN, CNN1, CNN3, CNTN6, COCH, COL15A1, COL4A1, COL5A3, COL8A1, CORO1A, CORO6, CPA4, CRACR2B, CRB2, CRISPLD1, CRISPLD2, CRYZ, CSDC2, CSPG5, CSRP2, CTDSPL, CTHRC1, CTSF, CTSV, CTTNBP2, CUBN, CXCL12, CYP24A1, CYP27C1, CYS1, CYTH4, DACT1, DACT3, DCDC2, DCLK1, DEFB1, DENND11, DEPDC1B, DHFR, DIAPH3, DIPK1B, DIXDC1, DLGAP5, DMBX1, DMD, DMRTA1, DNA2, DNM3, DOCK2, DPYSL5, DSCC1, DTX1, DTX4, DUT, DYRK2, E2F2, E2F8, ECM1, ECT2, EEIG2, EEPD1, EFEMP2, EFHD2, EFNA2, EFNB3, EFR3B, EGR2, EGR3, EHD1, ELAPOR1, ELFN1, ELFN2, ELOVL2, ELOVL3, EMILIN2, EML1, ENC1, ENPP1, ENPP3, EPB41L2, EPHA3, EPHA4, ERCC6L, ERFE, ESAM, ESCO2, ESPL1, EVPL, EXO1, EXOC3L2, F2R, F2RL1, FAM111A, FAM78A, FAM81A, FANCB, FANCD2, FANCI, FAT2, FBLN2, FBLN7, FBXL7, FBXO32, FBXO43, FBXO5, FGB, FGFR2, FGFR3, FGFR4, FHDC1, FHOD3, FIRRM, FLT4, FNDC5, FOLR1, FOS, FOSB, FOXJ1, FOXL1, FOXS1, FRMD4B, FRMD6, FRMPD3, FSCN1, FSTL1, FZD4, GAL3ST1, GALNT1, GALNT10, GALNT11, GALNT14, GALNT2, GALNT7, GAREM1, GAS2L1, GAS2L3, GAS6, GASK1B, GCHFR, GCNT1, GDF6, GGH, GINS1, GINS4, GIPC3, GLCCI1, GLDC, GLIPR2, GLS, GLT8D2, GNPTAB, GPBAR1, GPR137C, GPR161, GPR162, GPRC5B, GPSM2, GPX3, GRB14, GRB7, GREB1L, GRIK2, GRPR, GSN, GTSE1, GUCY1A1, GUCY1B1, GXYLT2, H2AX, HAPLN3, HASPIN, HAVCR1, HCN2, HES1, HES4, HEYL, HIVEP3, HJURP, HLA-DMA, HMGB2, HNF1B, HOXA10, HOXA3, HPGD, HR, HSD11B2, HSPA12A, HSPA1A, HSPA1B, HSPA2, HTR1D, HTRA1, HUNK, HYAL1, HYAL2, IFFO2, IFIT1, IFITM2, IGF2, IGFBP7, IGSF3, IGSF9B, IL18, IL7R, ILDR2, INCENP, IQGAP2, IQGAP3, IRS1, IRX5, ISM2, ITGB6, ITM2C, IVNS1ABP, JAG1, JAM2, JPH2, JUNB, KALRN, KANK2, KCNH2, KCNH3, KCNK2, KCNMB4, KCNN4, KCNQ1, KIF11, KIF12, KIF14, KIF15, KIF18B, KIF20A, KIF20B, KIF22, KIF23, KIF2C, KIF4A, KIF6, KIFC1, KLHL13, KLHL14, KLHL25, KLHL30, KNL1, KPNA2, KREMEN2, LACTB, LAMA5, LAPTM5, LARGE1, LEFTY2, LGR4, LHX1, LIG1, LLGL2, LMCD1, LMNB1, LMNB2, LMO7, LOXL1, LRATD2, LRG1, LRP4, LRRC15, LRRC17, LRRC3, LRRC32, LRRC8C, LRRN4, LUM, LUZP1, LXN, LYPD1, LZTS1, MACC1, MAD2L1, MAF, MALT1, MAMLD1, MAP1LC3C, MAP2K6, MAP3K1, MAP3K6, MARCHF4, MARCKSL1, MASTL, MATN2, MCF2L, MCTP1, MDGA1, MEGF10, MEGF6, MEGF9, MEIS1, MEX3A, MEX3B, MGAT3, MGAT5B, MICALL2, MIS18BP1, MITF, MKI67, MMD, MMP1, MMP10, MMP11, MMP13, MMP15, MMP7, MMP9, MN1, MND1, MNS1, MORC4, MOXD1, MTNR1A, MTSS1, MXD3, MYBL1, MYBL2, MYBPC2, MYH10, MYL9, MYLIP, MYLK2, MYO3A, MYORG, NAPEPLD, NAV2, NCAPD2, NCAPD3, NCAPG, NCAPG2, NCAPH, NCCRP1, NCEH1, NDC80, NDRG2, NDRG4, NEDD9, NEFL, NEFM, NEIL3, NEK2, NES, NET1, NEURL1B, NEURL3, NEXN, NFATC2, NHSL2, NKAIN4, NOTCH3, NPNT, NPR1, NR2F1, NRARP, NRBP2, NREP, NRGN, NRIP1, NRK, NUF2, NUSAP1, ODAPH, OGDHL, OIP5, OLFM2, OLFML2A, OLFML2B, OLFML3, OPRD1, OSBPL5, OTUB2, OTULINL, P2RY6, PABPC4L, PADI1, PAG1, PALM, PAPLN, PARD6G, PBK, PBX4, PCDH7, PCDHGC3, PCDHGC5, PCLAF, PCNA, PCSK9, PDE4D, PDE6B, PDLIM2, PDZD4, PDZK1, PGF, PGM2L1, PHEX, PHLDB1, PIANP, PIF1, PIK3IP1, PIK3R1, PIMREG, PKIA, PKMYT1, PLA2R1, PLAT, PLCB3, PLCD4, PLCE1, PLD2, PLEKHG4B, PLEKHH2, PLK1, PLK4, PLPPR3, PLS3, PLXDC2, PMEPA1, PMP22, PODNL1, PODXL, POGLUT2, POLD1, POLE2, POLQ, PON2, POU5F1, PPARGC1A, PPFIA4, PPM1J, PPP1R13L, PRAG1, PRC1, PRDM1, PRICKLE2, PRKX, PRODH, PROS1, PRPS2, PRR11, PRRT2, PRRX2, PRSS12, PRSS23, PSRC1, PTHLH, PTK7, PTPN13, PTPRE, PTTG1, PXYLP1, QPRT, RAB11FIP1, RAB15, RAB26, RAB27B, RAB30, RAB7B, RAC3, RACGAP1, RAD51AP1, RAD54B, RAD54L, RAG1, RAP1GAP, RAP1GAP2, RARRES2, RASGEF1A, RASGRP1, RASSF2, RASSF4, RASSF5, RASSF9, RBM12, RDM1, RECK, RECQL4, RFC3, RGS12, RGS2, RGS5, RHOB, RHOBTB1, RHOBTB2, RHOV, RIN2, RIPK4, RIPOR3, RNF144A, ROS1, RRM1, RRM2, RTKN2, S100A1, S100A10, S100A2, S100A3, S100A6, S1PR5, SACK1D, SALL2, SAMD10, SAMD14, SAPCD2, SBK1, SCARA3, SCD5, SCN1B, SELENBP1, SEMA3B, SEMA3F, SEMA5A, SEMA5B, SEMA6A, SEMA6B, SERPINA6, SESTD1, SFN, SGO2, SHANK2, SHCBP1, SHISAL1, SHROOM3, SHROOM4, SIGIRR, SIM1, SIPA1, SKA3, SKIDA1, SKP2, SLC16A2, SLC22A3, SLC29A4, SLC2A12, SLC38A3, SLC39A10, SLC40A1, SLC44A1, SLC44A3, SLC44A5, SLC4A4, SLC4A8, SLC6A16, SLCO2A1, SLFN13, SLIT3, SLITRK5, SLN, SMAD3, SMC4, SMTN, SMTNL2, SOCS3, SORBS1, SORBS2, SORT1, SOX11, SOX18, SOX4, SOX9, SPACA6, SPAG5, SPATA13, SPC24, SPC25, SPNS2, SRPX, SRRM3, SSC4D, ST3GAL5, STARD13, STARD8, STAT1, STAT4, STIL, STK17A, STMN1, STMN3, STON1, STOX1, STUM, SVIL, SYNE2, SYNGR1, SYT12, SYT13, SYT16, TACC3, TAGLN, TAGLN2, TAGLN3, TBC1D2B, TCF4, TCF7L1, TENM2, TENT5B, TET1, TFAP2A, TGFB3, TGFBI, TGFBR1, TGM2, TGM5, THBS1, TICRR, TIMP2, TINAG, TIPE1, TK1, TLCD4, TLL1, TM4SF1, TM4SF18, TMEM107, TMEM108, TMEM14A, TMEM37, TMPO, TMSB15A, TMT1B, TNFRSF19, TNFSF10, TNS2, TOP2A, TPM1, TPX2, TRERF1, TRIB1, TRIM47, TRIM59, TRIP13, TROAP, TSHZ1, TSPAN12, TSPAN2, TTC9, TTK, TTYH3, TUBA1A, TUBA1B, TUBA4A, TUBB2A, TUBB2B, TUBB4A, TUBB4B, TWIST1, TWSG1, TXNDC16, TYMS, UBE2C, UBE2E3, UHRF1, UNC119, VASH1, VASH2, VAV3, VCAN, VCL, VEPH1, VIM, WFDC2, WNT5A, WNT5B, WNT7B, WWTR1, YPEL1, YPEL2, ZFP36, ZNF365, ZNF443, ZNF608, ZNF618, ZNF69, ZNF695, ZNF724, ZNF730, ZNF738, ZNF799, ZNF850, ZWINT

Column: ijbsv20p1547s3.xlsx-XBP1-dependent_genes-AARS
Genes (314): ABLIM3, ADGRB1, AFF3, AKTIP, ALDH1L2, ALG12, ALG2, ALG5, ALOX5AP, AREG, ARG2, ARHGEF2, ASAH2B, ASNS, ATP6V0A2, BBC3, BCDIN3D, BEX2, BEX4, BEX5, BLOC1S3, BLVRB, BTC, BTG1, C3AR1, C6orf132, CACNB1, CALR, CAMTA2, CANX, CARS1, CATSPERQ, CCDC122, CCDC163, CCNB1IP1, CD22, CD55, CDC42EP3, CEBPG, CFAP36, CHMP4C, CISD2, CLDN1, CLDN16, CLGN, CNKSR1, COPZ2, COXFA4L2, CRELD1, CRELD2, CYB561, CYP4V2, DDIT3, DDX49, DERL2, DERL3, DHX58, DISP1, DMGDH, DMKN, DNAJB11, DNAJB9, DNAJC10, DNAJC3, DTD1, DYRK4, EAF2, EEF2KMT, EIF1, EIF2AK3, EPB41L4B, ERICH2, ERN1, ERO1B, ERP44, EXOSC1, EXOSC5, EXOSC6, FAM241A, FBXL6, FBXO25, FICD, FKBP2, FTL, FUT1, GADD45A, GALK2, GCC1, GCLM, GCNA, GEM, GFOD1, GFPT1, GLRX, GLRX2, GMPPA, GMPPB, GOLGA5, GOLT1A, GPR108, GPRASP1, GRB10, GYPC, HAX1, HDDC3, HERPUD1, HID1, HKDC1, HMOX1, HOXD8, HSP90B1, HSPA5, HSPA9, HSPBAP1, HYOU1, IBTK, ICA1, ID2, IDH1, IFRD1, IL20RB, IL23A, IL36R, IL6, INHBE, IRF1, ITPKA, JHY, KCNG1, KCNIP4, KIF26B, KLHDC7B, LAMP3, LARP6, LCA5L, LCN2, LDAF1, LPXN, LRRC49, LSMEM1, LTAP1, LTB4R, LURAP1L, MAFF, MAGT1, MANF, MCEE, MED10, MFAP3L, MIA2, MILR1, MORN4, MPP7, MPV17L2, MTDH, MTHFD2, MXD1, MYCL, MYDGF, NANS, NDUFAF2, NECAB2, NEK8, NFIL3, NFXL1, NGF, NIBAN1, NKAP, NMI, NMRK1, NRCAM, NUCB2, NUPR1, OLAH, OS9, OSGIN1, OSTC, P2RX4, PANX2, PAPPA2, PCDH1, PCK2, PDE2A, PDIA3, PDIA4, PDIA6, PFDN2, PHLDA3, PINLYP, PLAAT4, PLD6, PLEKHA6, PLEKHF1, PLK3, PLPP5, PNPLA7, POLR3C, PPIL6, PPP1R15A, PREB, PRKCE, PRPH, PRSS16, PSMB10, PTPRH, PYCR1, PYROXD1, RAB39B, RAB3IL1, RABAC1, RBM20, RCAN1, RETSAT, RGS16, RGS20, RNF41, RPL22L1, RPN1, RPP40, RRP12, RUSF1, RXYLT1, SCG5, SDCBP2, SDF2L1, SDSL, SEC61A1, SEL1L, SELENOK, SELENOS, SEPHS2, SERP1, SERPINB8, SESN2, SGTB, SH3TC1, SHMT2, SIL1, SLC10A5, SLC16A12, SLC1A4, SLC22A15, SLC22A31, SLC29A3, SLC33A1, SLC35B1, SLC35F6, SLC3A2, SLC43A1, SLC52A2, SLC7A11, SMPDL3B, SNX24, SPMIP4, SPSB2, SPX, SQSTM1, SRM, SRP19, SRPRB, SSR4, ST6GALNAC4, STAC, STEAP1, SYNE1, SYTL1, SYVN1, TBX15, TBX19, TCEA1, TCEANC, THBD, TIMM9, TLCD2, TLR3, TM6SF1, TMEM150A, TMEM198, TMEM205, TMEM208, TMEM41B, TMEM50B, TMEM79, TMIE, TOM1, TRIB3, TRIM16, TRIM25, TRPV3, TSPYL2, TTLL11, TVP23C, TXNIP, UBE2J1, UCHL1, UFM1, UGDH, ULBP1, UPP1, VEGFA, WARS1, WDR25, WDR45, WIPI1, XBP1, XK, XPOT, YARS1, YRDC, ZCCHC7, ZCWPW1, ZFAND1, ZFAND2A, ZNF165

Column: ijbsv20p1547s3.xlsx-ATF4-XBP1_dependent_genes-ABCC9
Genes (171): ACSL5, AEN, AKAP17A, AKNA, APOL3, APOL6, ARSG, ASS1, ATP2B1, BCAT1, BEND7, BLTP3A, BNC1, C17orf100, C2CD2L, CBX4, CCDC171, CCDC90B, CCDC91, CCND2, CCR10, CD274, CDH4, CDK20, CFB, CGRRF1, CLCN3, CMKLR2, CREB3, CREBRF, CSF3, CX3CL1, CXCL2, CXCL3, CXCL8, CYP2R1, DAGLB, DDOST, DDR2, DDRGK1, DERL1, DNAJC1, DNAJC6, DNAL1, DORIP1, DPAGT1, EDEM1, EDEM2, EIF5, EOLA2, ERAP1, FADS3, FBXO42, FGF2, FLRT1, FLRT2, FYN, FYRD1, GCH1, GPR35, GTPBP2, H2AC6, H3C6, HM13, HOXB9, HSD17B7, HSPA13, IARS1, IL1A, IL21R, IL31RA, JAK2, JMY, KITLG, KIZ, KLF4, LMAN1, LMO4, LONRF3, LOX, LZTFL1, MAP1LC3B, MAP3K7CL, MEI1, MID1IP1, MID2, MKX, MON1A, MPC1, MSC, MSMO1, MSR1, MTHFR, NFE2L1, NR3C2, NRP2, NSMAF, NTNG1, OCLN, OSCAR, PAQR5, PEMT, PGPEP1, PHGDH, PIGA, PIM2, PMAIP1, PNPLA8, PROB1, PSAT1, PSPH, PTGES2, PTPDC1, PVR, RHBDD1, RNF185, RPGR, SAMD9L, SDR42E1, SEC23B, SEC24D, SEC63, SGPP2, SHISA9, SLC10A7, SLC16A6, SLC1A5, SLC30A7, SLC31A1, SLC35D4, SLC39A14, SLC48A1, SLC7A1, SLC7A2, SLC9A1, SLFN5, SNTB1, SOCS2, SRA1, SRSF8, SSR1, SSR3, SUSD6, TCP11L2, THAP10, TIMM44, TMED2, TMEM171, TMEM182, TMEM39A, TMEM45A, TNFRSF10B, TNFRSF9, TRAM1, TRANK1, TRIML2, TUBE1, TVP23B, TXNDC12, TXNRD1, UNC5B, USP36, VNN1, VNN2, WDR41, WDR5B, ZFP69B, ZMAT3, ZNF213, ZNF319, ZNF804A

Column: ijbsv20p1547s4.xlsx-JQ1-dependent_TG_signature-ABCC9
Genes (311): ABLIM3, ACSL5, ACSS1, ADGRB1, AEN, AFF3, AHRR, AKAP17A, AKNA, ALG12, ALG2, ALG5, ALOX5AP, AMPD3, ANXA1, APOL3, APOL6, ARHGAP40, ARSG, ASS1, ATP6V0A2, BBOF1, BCAT1, BEST1, BLOC1S3, BLTP3A, BNC1, BTC, C17orf100, C3AR1, C6orf132, CACNB1, CATSPERQ, CCDC122, CCDC163, CCDC90B, CCND2, CCR10, CD22, CD274, CDH4, CDK20, CEBPB, CFAP263, CFAP36, CFB, CGRRF1, CHMP4C, CIMAP1B, CLCN3, CLDN11, CLDN16, CLIP4, CNKSR1, COPZ2, COXFA4L2, CREB3, CREBRF, CSF3, CTSD, CX3CL1, CXCL2, CXCL3, CXCL8, CYB561, CYP4V2, DDOST, DDR2, DDRGK1, DDX49, DERL1, DERL2, DHX58, DMKN, DNHD1, DORIP1, DPAGT1, DTD1, DYRK4, EDEM2, EFCAB6, EIF2AK3, EIF5, EOLA2, EPB41L4B, ERAP1, EREG, ERP44, EXOSC1, EXOSC5, FADS3, FBXL6, FGF2, FKBP2, FLRT2, G0S2, GALK2, GEM, GMPPA, GMPPB, GOLGA5, GOLT1A, GPR108, GPR35, GPRASP1, GRB10, GTPBP2, H2AC6, H3C6, HAX1, HDDC3, HKDC1, HM13, HMOX1, HOXB9, HSD17B7, HSPA9, HSPBAP1, IARS1, IBTK, ICA1, IFI16, IL15RA, IL1A, IL23A, IL31RA, IL36R, IL6, IRF1, JAK2, JHY, KCNMA1, KIF26B, KIZ, KLF4, KLHL35, KRT10, LDAF1, LMAN1, LONRF3, LOX, LPXN, LRRC37A3, LTAP1, LZTFL1, MAP3K7CL, MCEE, MED10, MEI1, MFSD2A, MIA2, MID2, MILR1, MKX, MON1A, MORN4, MSC, MSMO1, MST1, MTDH, MYDGF, NAMPT, NDUFAF2, NECAB2, NEK8, NEURL2, NFXL1, NKAP, NMI, NMRK1, NR3C2, NRP2, NSMAF, NUPR1, OSTC, P2RX4, PANX2, PAPPA2, PAQR5, PDE2A, PEMT, PFDN2, PGPEP1, PHLDA3, PIGA, PIM2, PINLYP, PLAAT4, PLD6, PLEKHF1, PLPP5, POLR3C, PREB, PRKCE, PSMB10, PSPH, PTGES2, PTP4A1, PTRH1, PVR, PYCR1, PYROXD1, RAB3IL1, RABAC1, RCAN1, RGS16, RGS20, RNF185, RPL22L1, RPN1, RPP40, RRP12, RUSF1, SAMD9L, SCG5, SDR42E1, SDSL, SEC23B, SEC24D, SEC61A1, SEC63, SELENOK, SERP1, SGPP2, SH3TC1, SHISA9, SHMT2, SIL1, SLC10A5, SLC10A7, SLC16A12, SLC16A6, SLC18B1, SLC29A3, SLC30A7, SLC31A1, SLC35F6, SLC38A5, SLC52A2, SLC6A15, SNTB1, SOCS2, SPATA17, SPMIP4, SPSB2, SRA1, SRM, SRP19, SRPRB, SRSF8, SSR1, SSR3, SSR4, ST6GALNAC4, STAC, STC2, STEAP1, SYTL1, SYTL3, TATDN1, TBX15, TCEANC, TCP11L2, THBD, TIMM44, TIMM9, TLR3, TMED2, TMEM150A, TMEM158, TMEM171, TMEM184A, TMEM198, TMEM205, TMEM208, TMEM39A, TMEM45A, TMIE, TNFRSF9, TOM1, TRAM1, TRANK1, TRIM16, TRIM25, TRIML2, TRPV3, TSPYL2, TTLL11, TVP23B, TVP23C, TXNDC12, TYMP, UBE2J1, USP36, VNN1, VNN2, WDR45, XBP1, XK, XPOT, YARS1, YDJC, YRDC, ZCCHC7, ZCWPW1, ZFP69B, ZMAT3, ZNF165, ZNF213, ZNF319, ZNF804A

Column: ijbsv20p1547s4.xlsx-JQ1-dep_XBP1_signature-ABLIM3
Genes (156): ADGRB1, AFF3, ALG12, ALG2, ALG5, ALOX5AP, ATP6V0A2, BLOC1S3, BTC, C3AR1, C6orf132, CACNB1, CATSPERQ, CCDC122, CCDC163, CD22, CFAP36, CHMP4C, CLDN16, CNKSR1, COPZ2, COXFA4L2, CYB561, CYP4V2, DDX49, DERL2, DHX58, DMKN, DTD1, DYRK4, EIF2AK3, EPB41L4B, ERP44, EXOSC1, EXOSC5, FBXL6, FKBP2, GALK2, GEM, GMPPA, GMPPB, GOLGA5, GOLT1A, GPR108, GPRASP1, GRB10, HAX1, HDDC3, HKDC1, HMOX1, HSPA9, HSPBAP1, IBTK, ICA1, IL23A, IL36R, IL6, IRF1, JHY, KIF26B, LDAF1, LPXN, LTAP1, MCEE, MED10, MIA2, MILR1, MORN4, MTDH, MYDGF, NDUFAF2, NECAB2, NEK8, NFXL1, NKAP, NMI, NMRK1, NUPR1, OSTC, P2RX4, PANX2, PAPPA2, PDE2A, PFDN2, PHLDA3, PINLYP, PLAAT4, PLD6, PLEKHF1, PLPP5, POLR3C, PREB, PRKCE, PSMB10, PYCR1, PYROXD1, RAB3IL1, RABAC1, RCAN1, RGS16, RGS20, RPL22L1, RPN1, RPP40, RRP12, RUSF1, SCG5, SDSL, SEC61A1, SELENOK, SERP1, SH3TC1, SHMT2, SIL1, SLC10A5, SLC16A12, SLC29A3, SLC35F6, SLC52A2, SPMIP4, SPSB2, SRM, SRP19, SRPRB, SSR4, ST6GALNAC4, STAC, STEAP1, SYTL1, TBX15, TCEANC, THBD, TIMM9, TLR3, TMEM150A, TMEM198, TMEM205, TMEM208, TMIE, TOM1, TRIM16, TRIM25, TRPV3, TSPYL2, TTLL11, TVP23C, UBE2J1, WDR45, XBP1, XK, XPOT, YARS1, YRDC, ZCCHC7, ZCWPW1, ZNF165

Column: ijbsv20p1547s4.xlsx-JQ1-dep_ATF4-XBP1signature-ABCC9
Genes (114): ACSL5, AEN, AKAP17A, AKNA, APOL3, APOL6, ARSG, ASS1, BCAT1, BLTP3A, BNC1, C17orf100, CCDC90B, CCND2, CCR10, CD274, CDH4, CDK20, CFB, CGRRF1, CLCN3, CREB3, CREBRF, CSF3, CX3CL1, CXCL2, CXCL3, CXCL8, DDOST, DDR2, DDRGK1, DERL1, DORIP1, DPAGT1, EDEM2, EIF5, EOLA2, ERAP1, FADS3, FGF2, FLRT2, GPR35, GTPBP2, H2AC6, H3C6, HM13, HOXB9, HSD17B7, IARS1, IL1A, IL31RA, JAK2, KIZ, KLF4, LMAN1, LONRF3, LOX, LZTFL1, MAP3K7CL, MEI1, MID2, MKX, MON1A, MSC, MSMO1, NR3C2, NRP2, NSMAF, PAQR5, PEMT, PGPEP1, PIGA, PIM2, PSPH, PTGES2, PVR, RNF185, SAMD9L, SDR42E1, SEC23B, SEC24D, SEC63, SGPP2, SHISA9, SLC10A7, SLC16A6, SLC30A7, SLC31A1, SNTB1, SOCS2, SRA1, SRSF8, SSR1, SSR3, TCP11L2, TIMM44, TMED2, TMEM171, TMEM39A, TMEM45A, TNFRSF9, TRAM1, TRANK1, TRIML2, TVP23B, TXNDC12, USP36, VNN1, VNN2, ZFP69B, ZMAT3, ZNF213, ZNF319, ZNF804A

Column: ijbsv20p1547s4.xlsx-JQ1-independent_XBP1_signature-AARS; ijbsv20p1547s4.xlsx-JQ1-independent_XBP1_signature-AARS_1
Genes (157): AKTIP, ALDH1L2, AREG, ARG2, ARHGEF2, ASAH2B, ASNS, BBC3, BCDIN3D, BEX2, BEX4, BEX5, BLVRB, BTG1, CALR, CAMTA2, CANX, CARS1, CCNB1IP1, CD55, CDC42EP3, CEBPG, CISD2, CLDN1, CLGN, CRELD1, CRELD2, DDIT3, DERL3, DISP1, DMGDH, DNAJB11, DNAJB9, DNAJC10, DNAJC3, EAF2, EEF2KMT, EIF1, ERICH2, ERN1, ERO1B, EXOSC6, FAM241A, FBXO25, FICD, FTL, FUT1, GADD45A, GCC1, GCLM, GCNA, GFOD1, GFPT1, GLRX, GLRX2, GYPC, HERPUD1, HID1, HOXD8, HSP90B1, HSPA5, HYOU1, ID2, IDH1, IFRD1, IL20RB, INHBE, ITPKA, KCNG1, KCNIP4, KLHDC7B, LAMP3, LARP6, LCA5L, LCN2, LRRC49, LSMEM1, LTB4R, LURAP1L, MAFF, MAGT1, MANF, MFAP3L, MPP7, MPV17L2, MTHFD2, MXD1, MYCL, NANS, NFIL3, NGF, NIBAN1, NRCAM, NUCB2, OLAH, OS9, OSGIN1, PCDH1, PCK2, PDIA3, PDIA4, PDIA6, PLEKHA6, PLK3, PNPLA7, PPIL6, PPP1R15A, PRPH, PRSS16, PTPRH, RAB39B, RBM20, RETSAT, RNF41, RXYLT1, SDCBP2, SDF2L1, SEL1L, SELENOS, SEPHS2, SERPINB8, SESN2, SGTB, SLC1A4, SLC22A15, SLC22A31, SLC33A1, SLC35B1, SLC3A2, SLC43A1, SLC7A11, SMPDL3B, SNX24, SPX, SQSTM1, SYNE1, SYVN1, TBX19, TCEA1, TLCD2, TM6SF1, TMEM41B, TMEM50B, TMEM79, TRIB3, TXNIP, UCHL1, UFM1, UGDH, ULBP1, UPP1, VEGFA, WARS1, WDR25, WIPI1, ZFAND1, ZFAND2A

Column: ijbsv20p1547s4.xlsx-JQ1-ind_ATF4-XBP1_sig-AC007405_3
Genes (57): ATP2B1, BEND7, C2CD2L, CBX4, CCDC171, CCDC91, CMKLR2, CYP2R1, DAGLB, DNAJC1, DNAJC6, DNAL1, EDEM1, FBXO42, FLRT1, FYN, FYRD1, GCH1, HSPA13, IL21R, JMY, KITLG, LMO4, MAP1LC3B, MID1IP1, MPC1, MSR1, MTHFR, NFE2L1, NTNG1, OCLN, OSCAR, PHGDH, PMAIP1, PNPLA8, PROB1, PSAT1, PTPDC1, RHBDD1, RPGR, SLC1A5, SLC35D4, SLC39A14, SLC48A1, SLC7A1, SLC7A2, SLC9A1, SLFN5, SUSD6, THAP10, TMEM182, TNFRSF10B, TUBE1, TXNRD1, UNC5B, WDR41, WDR5B
